Gene lists read by software from the paper's tables and supplementary files (Rummagene). Names were converted to human gene symbols, whatever the organism studied; row order is not kept.

Genes (10): ABCA1, ABCG1, CD36, GAPDH, IL10, IL6, MSR1, PAK1, PPARA, TNF
Column: OMCL2021-6957900.nxml--Primary_antibody
Caption: Imager. The protein expression levels were normalized against GAPDH. The antibodies were showed in **Table 2**  Antibody for immunoblotPAK1TNF-aIL-6Arg-1IL-10CD36SR-AABCA1ABCG1PPARγGAPDH

Paper: PMC8483905
